Paper: PMC10291055 (part 2 of 2)
Gene lists read by software from the paper's tables and supplementary files (Rummagene). Names were converted to human gene symbols, whatever the organism studied; row order is not kept.

Column: DataSheet_2.xlsx-DGE_Heatmap-upregulated_mainly_under_CH_third_cluster
Genes (791): PTMA CACTIN CST7 ZNF559 TMEM135 FEZ1 RHEX TBX18 MRPL13 RPS15A RPL38 STMP1 AASDHPPT PHF1 LGALS3 NAA15 C5orf15 PLD3 OAS1 ANKRD40 LYPLAL1 HIPK3 PLCB4 PRNP SLC16A5 AQP3 TWF2 TBXAS1 OAF UBL3 PRXL2C PDE6D SRGAP2B GSN ZNF146 DUSP6 EIF4A2 CSTF2T NUCB2 RAB33A POPDC1 ZNRF2 DOCK5 FLT3 IDS ARL6IP5 TTC14 GLMP BROX GLA INSR TLR1 FANCI MYC MS4A7 TMEM245 MID1IP1 PPL DNAJB9 COMT SERPINB2 CALCOCO2 RNF175 DOK3 POLR1D WASF1 LDAH HEXB CCNG2 WDR91 ERG28 KYNU EIF3H PLXND1 JAK1 AASDH INPP5E MATN2 SAMSN1 DNMT1 BAHCC1 SEL1L3 CARNMT1 RNF145 CPPED1 UQCC4 TRAM1 MKRN2 HCK DPY19L1 TMEM59 SARAF ITM2C CSTB ADAM28 S100A6 SLC22A15 TCFL5 CDV3 ITGAM DEFB1 DPP3 IFIH1 APH1B RAB28 FBXL20 SDC2 METRNL SEMA3G TMEM116 LRRC3B SLCO3A1 WASHC3 KGD4 PM20D2 CD46 COQ6 RRAGC AFMID C9orf78 PPP1CB RGCC SWT1 TSC22D3 ADGRG5 OCLN PRKCD PPWD1 LIX1L FAM8A1 ABAT SH2B3 CRACDL ATP5F1C AUH MEST SUSD6 SRSF1 PALB2 GNE CSF1R CCDC138 MRPL33 BSDC1 CLIC4 RDH10 SNAP23 NOTCH2 MBD1 CA13 SLC40A1 EMSY SDE2 FBXL4 DYM CCNY NIPSNAP1 RAB40B RNASET2 MANBA CSF2RB PKDCC CARD8 CDK19 LARP1B SESN1 ENC1 SEC14L1 LAMB3 IFI6 PLAUR IDI1 NIPAL3 WASHC2A GAPT EFCAB14 RPL27 DNAJC5B CCDC28A MYZAP CNTN5 ATXN7L3B CAT TPT1 ELMO1 AIF1 MRPL18 RAB5B ALAD INTS6L RMND5A TCF20 KLF10 CD53 RIPOR2 PDHB LEPR OSBPL8 SPTSSA CALM2 ZBTB46 PPP1R15B SAMTOR S100A12 KBTBD3 PTBP3 CDS2 NCOA4 CTDSP2 RAP2B RBM12B HSPA1A CACNA2D3 EIF1AD TMEM163 TFB2M MAN2B2 H2AC6 TMBIM1 HSD17B6 RNF130 EDEM2 GABRA4 MTMR11 DDX46 UCKL1 OLIG2 IRF2 ARL8B FCGR2B NAF1 PARP16 ATRN FAM168A CPQ PELI2 CD14 GBE1 SYPL1 KCNQ1 ZDHHC20 PELI1 JUP TASOR FAM107B RTN2 ARHGEF25 CRYZ NCSTN GGACT SCCPDH CLDND1 ZDHHC2 CAMP CBX1 HMGN1 EIF2A FAM117A MFAP4 HS2ST1 MFSD1 XKR6 ETS1 TMEM71 NPC2 ARHGAP15 NUDCD2 PNPLA8 LIN7C GPC6 ZFAND5 AIG1 ZBTB21 NUDT7 KLF13 C3orf80 TOB2 PLPP6 COMMD6 POLR2K AOC1 KCNE3 SLITRK4 RAB4A ABCB10 NOD2 RESF1 RAB37 TSPAN14 RAC2 UTP6 PLEKHH3 RIGI SULT1A1 SLC35D2 MARCHF3 IFI44L AHCTF1 TZMP1 UTP3 EML4 FBXL5 ITFG1 PSMD10 CRTAP ZNF567 RWDD1 TGFBR2 CYBRD1 B2M PCNP CNNM4 PRXL2A SLC71A2 CPOX TMEM50A DCK ZNF706 ARL6IP1 ABHD18 UBXN4 PSMG2 EIF4H ADD3 CACNB4 RGS2 DENND5A TRMT6 IL13RA1 SUCNR1 C4orf33 INTS9 DRAM1 CD1D AZIN1 RNF6 ANTXR2 FADS2 C1orf162 RANBP9 TMC8 C3 TXNIP SERPINB10 DDAH2 INTS14 SERPING1 UNC5B COA6 DMXL2 LAMP2 IRF7 HLA-DRA SERPINB1 PBXIP1 SCX C6orf120 ZBTB22 CTNND1 ADRA2C NDUFC1 ARPC1A PSMD5 SRP19 NOA1 IFI16 ALS2 ZNF75D TMEM150A RNF32 PRDM10 S100A10 NPHP4 DPYD VWA5A ALOX5 FAT1 KDM1A SLC22A5 KDM6B ABRACL MEGF10 EDEM1 LRRC8D HADHB DDX3Y ST14 CLEC12A CPNE3 ARPC3 NUDCD1 LNPEP GPBP1L1 MRPL50 CD40 RGS19 IFNGR1 E2F4 ERICH1 PRAM1 SP110 LMO2 SDF2 DPH3 ZFP36 MYO1G ACTB MAEL OAS2 TMEM255A CXCL8 DAP ERLIN1 PGR PRDM8 PSD3 ANKRD28 PABPC1 IL3RA HMG20A BKGD ADAMDEC1 SDCBP GON7 AP5M1 EVI2A TLR4 EBAG9 SELENBP1 HSPA2 H2BC21 ACTN4 ZDHHC13 ZNF664 RAB8B ZNF22 ADPGK ATP2A2 LTA4H SLFN11 ZNF284 HPDL MSC RB1 EIF5 SLC25A17 SLC71A1 HOXA9 SULT1B1 MTARC1 ATF2 SLPI OLFML3 ADGRE1 HOXA10 WDR26 IRF5 CHMP1B SEMA4A SORL1 ITPRID2 SYNPO2 TCHH SYF2 MMP2 EMP3 YARS2 ABITRAM PTPN12 RHOT1 MAP3K21 ATP2C1 CTSC DBI KLHL24 CDO1 ZNF277 CHM PRRG4 TMED2 EYA3 ITGAX LZTFL1 ALOX5AP ANXA4 AGO2 ZNF121 KYAT3 ELP1 GBP3 ZDHHC8 SELENOS YPEL5 ZFP36L1 TTC7B SCP2 TSPAN32 MOB1A C1RL CD4 ZNF257 CBX7 FAM20B AKT1 RPL36AL BNIP3 TMEM138 FLNB HEATR5B TRIT1 PIGP EMC4 PIEZO1 ALKAL1 NECAP2 MANEA SNX20 FOXK1 CD164 PI4K2B PTPRJ STAT1 RPL37 DUSP12 CCNG1 RALB SAPCD2 BMF N4BP2L1 PRC1 KIF20A IL18 MAPK9 PTAFR TIMM29 P2RY8 GALNT11 RYK IL6ST SLC33A1 SUSD3 TTC21B CFP SNX1 ZCWPW2 ABCD3 UNC50 CAB39 YIPF3 TOP2B TRIM22 TRIQK CTBS KHDC4 ARLN VIRMA TMBIM6 DDX5 PFDN4 TIMM9 CHRAC1 ANXA3 HK2 JAZF1 TMSB10 SLC25A24 TMEM123 DOP1B TRIP4 DEPDC7 SCD KDM3A CMPK1 TMX3 C16orf54 ATP23 RP2 PNRC1 PAQR5 DRC8 PIK3AP1 MORC4 PPARD ACTG1 PCMTD1 MTFR1 TXNRD1 HECA MGST1 GOLM2 EIF4E3 ADAM10 MRPS22 G0S2 CDIN1 ALDH6A1 TMEM168 CALHM6 TNS3 ST8SIA4 NCK1 SLU7 GPC3 DIPK1B SLC22A16 GGH YPEL3 ITM2A TNPO3 TYW1 HPS6 MTFMT ANKRD13D SIAE HYAL3 ARIH1 RAPGEF6 OSTF1 HPSE HACD4 C1orf54 CILP2 ZNF708 PDXDC1 B3GNT5 SMIM10 PLA2G12A PARP4 F13A1 GNAS F3 EPSTI1 SMARCAL1 CUL4B ZDHHC5 PILRA GABARAPL2 SCYL2 ATOSB HNRNPH3 ZNF546 MAP2K1 TCAIM CD9 PPP4R3B C12orf75 WBP2 THEMIS2 FRMD3 AIDA EVI2B ELL2 TTC8 MTA1 PPIC SEC62 SMIM30 HEG1 RASSF3 FAM24B SH3BGRL3 PLB1 CASP8 MAIP1 ITGB2 TSPAN2 UBFD1 EBPL TPBG TBC1D23 TNFAIP2 PIGO GID4 LSP1 BPNT1 UBE2D1 OLIG1 RIPK1 F11R H2AX GLIPR1 ZNF583 ACYP2 KANSL2 MAP1LC3B TMEM64 RILPL2 MTLN STARD3NL RPL34 CYBB SS18L1 PNMA1 SAMD1 PGBD5 NGLY1 PROS1 TRIM25 C1QBP LACTB IL1R1 GPR132 CHRNB1 ENHO GTF2H3 CROCC SC5D PPP1R3F DDB1 NSMAF NOP10 SLC66A3 UBA3 EDEM3 ARRDC4 GOLGA7 S100A8 PXYLP1 SPIDR SPCS1 CTSF STAMBP PDCD6IP RAP1A FARP2 HMBOX1 BRPF3 GET1 TMT1A NUP160 ACO2 DCAF6 SMIM20 CA2 CHST2 NRN1 ASF1A NFYA IFNGR2 SFRP1 GAA MTMR4 TMED7 BHLHE22 MTO1 REPS2 CEBPZ TMEM129 CBFA2T3 BICRAL INAFM2 CHST11 PRSS12 CD180 TAB2 FOXO4 PLP2 BLTP2 ADSS1 RPL22L1 C18orf21 TMEM219 DTX3 TRNT1 RPS6KA5 RNF38 ST7 PNRC2 CHRNG PENK RPL31 ARHGEF40 CREG1 PLA2G4A CFD LARP4B RNF44 ERGIC2 MRPL34 MYD88 SLC35A5 FAM162A DAPP1 HLA-DQB1 DNMT3A ANPEP C1orf174 SLC35B3 ERMP1 CX3CR1 RGS18

Column: DataSheet_2.xlsx-DGE_Heatmap-Unnamed_19
Genes (795): TMEM50A EVI2A MFSD1 SERPINB2 ITM2A RASSF3 CD4 ZNRF2 AIG1 CTNND1 KGD4 PTMA TMSB10 GLMP TSPAN2 ST14 CST7 SPCS1 ADD3 KDM3A DPH3 CBX7 NCOA4 RAPGEF6 YARS2 TXNIP CALCOCO2 CA13 JAK1 EMSY PRC1 METRNL IFNGR1 THEMIS2 CAB39 CACNA2D3 RAP2B C12orf75 MAN2B2 WDR91 FAM107B H2AC6 ARL6IP5 RMND5A FAT1 SP110 ZNF664 ARL8B ITFG1 CD9 BICRAL CYBB RAB5B MAP3K21 TRIQK EMP3 ARL6IP1 NUDCD1 ZNF121 GAPT TAB2 PRNP IL6ST VIRMA PM20D2 IFI16 SORL1 SLC22A5 YPEL5 NOD2 TPBG SC5D ARPC3 BSDC1 HEATR5B ABHD18 AKT1 PARP16 CFP SLC22A16 PAQR5 MKRN2 RNF145 CD14 DPP3 OLFML3 KLF13 CNNM4 MSC SNAP23 CHRNB1 NCSTN E2F4 ADSS1 ZDHHC5 TRIT1 CLDND1 SEC62 DDAH2 GLIPR1 CBX1 ITGB2 FAM162A SLC25A24 EIF4H TLR4 ZBTB46 CD40 PBXIP1 IFNGR2 TBXAS1 ERG28 ARLN IFI6 MTA1 MOB1A BAHCC1 ALOX5AP DRC8 PSD3 HYAL3 ADRA2C MTMR11 FBXL20 F13A1 RPL31 C1orf174 DAP LAMB3 CNTN5 KHDC4 ZNF146 SAMD1 CA2 PPL SEC14L1 EMC4 DDX5 SAPCD2 LYPLAL1 MORC4 GNE INAFM2 ANKRD40 ARPC1A CARNMT1 MRPL13 ADGRE1 GNAS AASDHPPT ACTN4 TRAM1 TRNT1 ZCWPW2 MYD88 NIPSNAP1 TCHH CHRAC1 TRIM25 KIF20A CXCL8 TSC22D3 DDB1 HSPA1A PDXDC1 GPC3 ZFAND5 C6orf120 EVI2B ANKRD13D GOLGA7 SLITRK4 GABRA4 ELMO1 MAP1LC3B PRDM8 DOP1B TBX18 TCF20 RGS18 DCK ENHO GID4 SNX20 CDO1 SERPING1 LNPEP NUDCD2 ZNF708 SRSF1 POLR2K TGFBR2 TMEM138 PHF1 TTC21B ALOX5 HLA-DQB1 NCK1 SRGAP2B RIPK1 ATP2C1 CPNE3 GGH CREG1 RPL37 NOA1 FLNB HPS6 PIGP ZNF277 N4BP2L1 TMT1A WBP2 RP2 ALKAL1 PALB2 GAA MAPK9 CTSF C1QBP MRPS22 AQP3 PNMA1 S100A10 C1RL TMEM64 PNRC1 GBE1 PTPRJ TSPAN32 COMMD6 STARD3NL INTS14 ANXA4 AUH GLA MYC MEST TMED2 JUP LARP4B SDF2 COQ6 EDEM1 DRAM1 FARP2 HEXB TIMM9 MTFMT SARAF TNPO3 GPR132 FAM24B MRPL33 TOP2B ITM2C FCGR2C MAIP1 RAB40B AHCTF1 CTSC C1orf162 TMEM129 HMG20A TTC8 MMP2 INTS9 OSBPL8 RNF175 WASHC3 ASB3 SWT1 HPSE IFI44L S100A8 ALDH6A1 EPSTI1 CYBRD1 MRPL34 RESF1 PI4K2B SCCPDH FANCI C1orf54 FEZ1 TMEM245 WASF1 DAPP1 SEMA4A UCKL1 B3GNT5 HACD4 CMPK1 PIEZO1 TTC7B OAF CUL4B TMED7 GON7 CHST2 ARIH1 ZFP36 FAM168A ACTG1 ADAMDEC1 EBPL AIF1 PILRA DOCK5 CLEC12A EIF5 CARD8 PRSS12 C9orf78 ABCB10 EIF2A HSPA2 SLPI KDM6B ATOSB ZDHHC13 KLF10 SMIM20 RPS6KA5 HOXA10 EIF3H HADHB ASF1A SYPL1 G0S2 IL1R1 LDAH SAMTOR CHM SLC71A2 DUSP12 SRP19 MTARC1 SNX1 SAMSN1 RNF6 DMXL2 RAB8B TCFL5 PDCD6IP DENND5A H2AX RIPOR2 SLC35A5 PCNP PLPP6 PPP1CB CACTIN NIPAL3 CSTB FAM20B CTBS NRN1 LTA4H ATP2A2 C3 ARHGEF25 CCDC28A DCAF6 FADS2 NFYA TMBIM6 IRF2 CX3CR1 SLC40A1 PIK3AP1 FRMD3 SUCNR1 CALM2 GPC6 AIDA TYW1 LACTB S100A12 RRAGC HLA-DRA GTF2H3 SMIM30 ZDHHC8 MAEL PIGO CCNG1 ERICH1 SUSD3 PLEKHH3 VWA5A RAB33A COMT ALAD CASP8 RPS15A ZDHHC2 ENC1 NAF1 PNPLA8 ACO2 PGR RNASET2 DDX3Y XKR6 P2RY8 ZNF284 CHST11 MTLN SDC2 DDX46 SFRP1 ATP23 DEFB1 ZNF567 MANBA UBXN4 GPBP1L1 RPL36AL BMF APH1B AASDH LIX1L YIPF3 UNC50 OLIG1 TMEM71 PFDN4 RTN2 NPHP4 HEG1 POLR1D WDR26 MRPL18 DEPDC7 HOXA9 BPNT1 DUSP6 ZNF706 PPP4R3B PLA2G12A MEGF10 KCNE3 LGALS3 DBI EIF4A2 C16orf54 PRDM10 SLC25A17 SLC22A15 C3orf80 ITGAM GET1 KYAT3 ELL2 ST7 FCGR2B BNIP3 ITPRID2 MID1IP1 LRRC3B GGACT SYNPO2 C5orf15 RDH10 RBM12B ATRN CLIC4 RILPL2 ELP1 PKDCC RWDD1 CSTF2T KANSL2 PLCB4 OCLN IRF5 HIPK3 KCNQ1 CACNB4 ZNF546 ALS2 IL18 POPDC1 NUDT7 TSPAN14 PROS1 MYZAP H2BC21 CCDC138 PSMD10 AOC1 TMEM123 DNMT1 PARP4 RGCC LAMP2 HS2ST1 TRMT6 PPARD ZNF75D PRAM1 CD53 SCP2 TFB2M GABARAPL2 ATXN7L3B PRXL2A TNFAIP2 FOXO4 EDEM3 HMGN1 ZNF117 MARCHF3 TMBIM1 PSMD5 SS18L1 SIAE OSTF1 MBD1 PPWD1 TZMP1 ANTXR2 LZTFL1 SLC66A3 MATN2 IDS LARP1B CEBPZ OAS2 TXNRD1 PLD3 HPDL CALHM6 RYK RAB28 IL13RA1 SLFN11 ANPEP ERMP1 CRYZ BROX HK2 TLR1 S100A6 UNC5B STAT1 F3 AGO2 MTMR4 BLTP2 EML4 TMEM168 PTBP3 TPT1 INPP5E UTP6 PLP2 RGS2 TMEM219 SULT1A1 LSP1 ST8SIA4 MS4A7 SMIM10 IL3RA AFMID DYM TCAIM PLXND1 CD1D PTPN12 TMEM255A MAP2K1 ERLIN1 ABCD3 RPL27 ZBTB21 CDV3 PGBD5 IFIH1 ACYP2 UQCC4 B2M PTAFR PSMG2 TMEM150A YPEL3 FOXK1 MTO1 SELENOS EIF4E3 ZNF22 TMEM116 TIMM29 HCK ZFP36L1 CROCC CDS2 FBXL5 CPOX CPPED1 CBFA2T3 KLHL24 CAT CCNY PXYLP1 ACTB SPTSSA KYNU RGS19 SLC35D2 NUP160 CRTAP RANBP9 CFD SLCO3A1 PLAUR RAC2 RALB IRF7 SPIDR CD46 PPP1R3F ZBTB22 ADAM28 PELI1 RPL34 TNS3 INSR TMEM59 RB1 SCD HNRNPH3 MRPL50 REPS2 TMX3 FLT3 MYO1G SESN1 UBA3 ZNF559 DOK3 SELENBP1 GOLM2 C18orf21 CTDSP2 DPY19L1 SLC35B3 ADGRG5 CILP2 IDI1 LEPR ZDHHC20 BKGD ATP5F1C KBTBD3 TOB2 ADAM10 PRXL2C GALNT11 CDIN1 FAM8A1 PCMTD1 SLU7 SERPINB1 UBE2D1 DNMT3A ARHGEF40 EBAG9 DNAJC5B CDK19 TWF2 STAMBP TBC1D23 STMP1 ARRDC4 PNRC2 PELI2 NDUFC1 ATF2 SERPINB10 SYF2 CCNG2 NSMAF ANKRD28 AZIN1 SH3BGRL3 HECA CPQ TASOR SEMA3G PABPC1 ARHGAP15 LIN7C TMEM163 SLC71A1 RNF32 RPL22L1 SCX SLC16A5 NECAP2 TMC8 SCYL2 CD164 HMBOX1 NPC2 UBFD1 SUSD6 EYA3 EIF1AD PRRG4 CHRNG OAS1 MFAP4 EDEM2 PPIC PLB1 RPL38 PPP1R15B ABAT RHEX PLA2G4A TTC14 BRPF3 ZNF583 ADPGK UTP3 TRIP4 COA6 C4orf33 DTX3 UBL3 CD180 ITGAX DPYD RAP1A LMO2 F11R SEL1L3 FBXL4 LRRC8D RIGI CAMP KDM1A CRACDL SH2B3 ERGIC2 DIPK1B MANEA INTS6L MTFR1 CHMP1B NAA15 GSN NGLY1 NOP10 ZNF257 PRKCD GBP3 RAB37 DNAJB9 EFCAB14 SDCBP OLIG2 FAM117A ANXA3 SULT1B1 WASHC2A SMARCAL1 CSF2RB RNF44 PENK SLC33A1 NUCB2 NOTCH2 MGST1 JAZF1 RAB4A AP5M1 HOMEZ BHLHE22 RNF38 PDHB ABITRAM RHOT1 SDE2 PDE6D HSD17B6 TMEM135 TRIM22 ETS1 ABRACL RNF130 CSF1R

Column: DataSheet_2.xlsx-DAVID_top_2_genes_down-Annotation_cluster_1_cell_cycle
Genes (79): CHAF1A LIG1 ENTR1 CDCA2 CDCA8 CDC6 USP37 E2F2 GADD45GIP1 PMF1 TENT4B RAD21 CDC25A AURKC GAK FZR1 CDK10 RBL1 ANAPC7 MAD2L2 CHAF1B RPS6KA1 ANAPC15 BRCA1 CDC20 ANAPC5 CCNK MRPL41 E2F6 NCAPH HAUS2 E2F1 ITGB3BP CDC37 AURKA CENPX CIT MCM3 SMARCB1 GMNN RAE1 PTP4A1 PIM3 PSME3 ZW10 MAPK12 PTTG1 MIS18A ZNF16 CETN3 CDKN1A CLASP2 PRCC HELLS DCTN1 URGCP VPS4A CCNE1 RASSF1 CCNF ARL2 CDT1 HAUS8 BECN1 MCTS1 ANXA11 MCM5 MCM7 DCTN3 TPX2 SKA1 MAP3K20 AURKB REEP4 CENPC FBXO5 PLK1 TIPIN USP22

Column: DataSheet_2.xlsx-DAVID_top_2_genes_down-Annotation_cluster_2_respiration
Genes (23): NDUFA6 NDUFA11 ACAD9 GLRX2 MTFR2 STOML2 CYB561 NDUFS6 PANK2 BCS1L UQCRC1 NDUFAF3 NDUFAF8 FOXRED1 NDUFA9 ME3 NDUFS8 MDH2 AIFM1 NDUFB8 NDUFS2 NDUFB9 NDUFV1

Column: DataSheet_2.xlsx-DAVID_top_2_genes_up-Annotation_cluster_1_cholesterol_metabolism
Genes (41): EBP HSD17B6 CDS2 ERG28 TM7SF2 MVK INSIG2 LSS HMGCR HSD17B12 CAT HSD17B7 HMGCS1 FDFT1 TBXAS1 LDLR MID1IP1 DHCR7 PPARD SC5D NPC1 FADS2 LEPR IDI1 FADS1 SCD HACD4 MSMO1 PNPLA3 PLA2G4A VLDLR PRKAB2 ERLIN1 SULT1A1 NPC2 PLPP6 MVD SQLE CEPT1 INSIG1 NSDHL

Column: DataSheet_2.xlsx-DAVID_top_2_genes_up-Annotation_cluster_1_immune_cell_activation
Genes (79): PLD3 SPON2 CACTIN CD86 CFP SLFN11 IRF7 HCK THEMIS2 HLA-DRA TRIM22 CD180 SENP7 OAS2 MYD88 TIPE2 RNASET2 TLR1 GPR183 IFIH1 PTMS S100A12 PTPN22 ITGAM C1QBP CSF1R ZDHHC5 JAML CD4 S100A8 HLA-DQB1 CD40 CD14 PRKCB CFD SEC14L1 LGALS3 NCF2 CD300A RNASE6 PJA2 TRIM25 CYLD FYN SERINC3 SERPING1 CD46 RIGI ETS1 CARD8 STMP1 SLPI CX3CR1 RIOK3 TLR4 NUDCD1 CYBB CADM1 OPTN GBP3 C1RL ULBP2 IFI16 C3 SEMA4A MARCHF1 MYO1G IRF5 IFI6 NOD2 C1QA CAMP DEFB1 CD1D PLPP6 OAS1 ADGRE1 B2M TRIM4

Column: DataSheet_3.xlsx-potential_ISGs-Gene_Name; DataSheet_3.xlsx-potential_ISGs-Ensembl_ID
Caption: associated with type I, II, as well as III IFNs ( Figure 2A ; **Supplementary Table S3**)  Putative hypoxia-induced ISGs identified by Interferome  Click here for additional data file
Genes (60): SLPI NCF2 CFD IFI16 C1RL IFI6 RIOK3 JAML TIPE2 S100A12 RNASE6 CYLD ITGAM THEMIS2 CD300A ADGRE1 HLA-DQB1 TLR1 CD86 C1QA CD46 TRIM25 DEFB1 TLR4 IFIH1 SERPING1 IRF7 CD40 S100A8 GPR183 MARCHF1 MYD88 NOD2 SPON2 CYBB SEC14L1 MYO1G SEMA4A OPTN CAMP HLA-DRA OAS1 TRIM22 ETS1 B2M C3 IRF5 RIGI CD1D FYN OAS2 GBP3 CX3CR1 HCK SLFN11 RNASET2 CD180 CD14 NUDCD1 PRKCB

Column: DataSheet_1.pdf-0-primer
Caption: (Thermo Fisher Scientific). Primers were ordered from Biomers (Ulm, Germany) and are listed in **Supplementary Table S1**  Click here for additional data file
Genes (19): ABCA1 TLR1 LSS IFNB1 TLR3 TLR9 TLR5 TLR10 TLR2 CXCL10 IFI6 TLR7 CCL2 TLR8 OAS1 TLR6 MSMO1 GUSB TLR4
